Paper: PMC5722738
Source: Rummagene, which extracts columns of genes from supplementary tables. Genes are given as human symbols even where the study used another organism, and not in the table's order.

Column: 13280_2017_Article_969.nxml--Gene_symbol
Caption: The dietary challenges revealed site-specific transcriptional responses in duodenum, jejunum, colon, and kidney (Table **4**)  Tissue-specific relative gene expression and copy numbers of selected transcripts in pigs fed experimental diets with low, medium, and high calcium and digestible P contents. Significant differences are displayed in bold. FC fold change, nd not detectableMaxVDRCyp24A1CYP27A1CYP27B1PTH1RTHRASLC34A1SLC34A2SLC34A3
Genes (8): VDR SLC34A2 PTH1R CYP27A1 THRA CYP27B1 SLC34A1 SLC34A3
